Paper: PMC5940770 (part 49 of 49)
Gene lists read by software from the paper's tables and supplementary files (Rummagene). Names were converted to human gene symbols, whatever the organism studied; row order is not kept.

Column: 41598_2018_25357_MOESM4_ESM.xlsx-Pathway_database-Unnamed_1602
Caption: we queried the induced DE genes in the MSigDB database32. Nine of the top 1**5**  Supplementary table 5
Genes (5): TRDN RERG VEGFC SHROOM3 UPF2

Column: 41598_2018_25357_MOESM4_ESM.xlsx-Pathway_database-Unnamed_1603
Caption: we queried the induced DE genes in the MSigDB database32. Nine of the top 1**5**  Supplementary table 5
Genes (5): TREH SIGIRR USE1 RETSAT VIP

Column: 41598_2018_25357_MOESM4_ESM.xlsx-Pathway_database-Unnamed_1604
Caption: we queried the induced DE genes in the MSigDB database32. Nine of the top 1**5**  Supplementary table 5
Genes (5): RGMB TRHDE USF1 VIPR1 SIGLEC6

Column: 41598_2018_25357_MOESM4_ESM.xlsx-Pathway_database-Unnamed_1605
Caption: we queried the induced DE genes in the MSigDB database32. Nine of the top 1**5**  Supplementary table 5
Genes (5): USP25 SIGLEC7 VIPR2 TRHR RGN

Column: 41598_2018_25357_MOESM4_ESM.xlsx-Pathway_database-Unnamed_1606
Caption: we queried the induced DE genes in the MSigDB database32. Nine of the top 1**5**  Supplementary table 5
Genes (5): TRIM23 VLDLR SIGLEC8 USP33 RGS19

Column: 41598_2018_25357_MOESM4_ESM.xlsx-Pathway_database-Unnamed_1607
Caption: we queried the induced DE genes in the MSigDB database32. Nine of the top 1**5**  Supplementary table 5
Genes (5): TRIM27 VOPP1 USP39 SIGMAR1 RGS3

Column: 41598_2018_25357_MOESM4_ESM.xlsx-Pathway_database-Unnamed_1608
Caption: we queried the induced DE genes in the MSigDB database32. Nine of the top 1**5**  Supplementary table 5
Genes (5): RHOH SIRPA USP7 TRIP6 VWC2

Column: 41598_2018_25357_MOESM4_ESM.xlsx-Pathway_database-Unnamed_1609
Caption: we queried the induced DE genes in the MSigDB database32. Nine of the top 1**5**  Supplementary table 5
Genes (5): SIRPB1 TRO RHOT1 UST WASF2

Column: 41598_2018_25357_MOESM4_ESM.xlsx-Pathway_database-Unnamed_1610
Caption: we queried the induced DE genes in the MSigDB database32. Nine of the top 1**5**  Supplementary table 5
Genes (5): SIRPG UTF1 RHOT2 TRPA1 CCN4

Column: 41598_2018_25357_MOESM4_ESM.xlsx-Pathway_database-Unnamed_1611
Caption: we queried the induced DE genes in the MSigDB database32. Nine of the top 1**5**  Supplementary table 5
Genes (5): UVRAG TRPC1 CCN5 SIT1 RIC8B

Column: 41598_2018_25357_MOESM4_ESM.xlsx-Pathway_database-Unnamed_1612
Caption: we queried the induced DE genes in the MSigDB database32. Nine of the top 1**5**  Supplementary table 5
Genes (5): RINT1 TRPC3 VCP CCN6 SKAP2

Column: 41598_2018_25357_MOESM4_ESM.xlsx-Pathway_database-Unnamed_1613
Caption: we queried the induced DE genes in the MSigDB database32. Nine of the top 1**5**  Supplementary table 5
Genes (5): WLS SLA2 TRPC5 RNF139 VCPIP1

Column: 41598_2018_25357_MOESM4_ESM.xlsx-Pathway_database-Unnamed_1614
Caption: we queried the induced DE genes in the MSigDB database32. Nine of the top 1**5**  Supplementary table 5
Genes (5): WNK1 TRPM1 VEZF1 RNF14 SLC10A1

Column: 41598_2018_25357_MOESM4_ESM.xlsx-Pathway_database-Unnamed_1615
Caption: we queried the induced DE genes in the MSigDB database32. Nine of the top 1**5**  Supplementary table 5
Genes (5): RNF144A TRPM2 SLC10A2 VHL WNK2

Column: 41598_2018_25357_MOESM4_ESM.xlsx-Pathway_database-Unnamed_1616
Caption: we queried the induced DE genes in the MSigDB database32. Nine of the top 1**5**  Supplementary table 5
Genes (5): RNF19A SLC11A1 TRPM5 WNK3 VPS4B

Column: 41598_2018_25357_MOESM4_ESM.xlsx-Pathway_database-Unnamed_1617
Caption: we queried the induced DE genes in the MSigDB database32. Nine of the top 1**5**  Supplementary table 5
Genes (5): RNF32 WNK4 VPS72 SLC11A2 TRPV1

Column: 41598_2018_25357_MOESM4_ESM.xlsx-Pathway_database-Unnamed_1618
Caption: we queried the induced DE genes in the MSigDB database32. Nine of the top 1**5**  Supplementary table 5
Genes (5): TRPV2 ROPN1B VRK1 SLC12A1 WNT5A

Column: 41598_2018_25357_MOESM4_ESM.xlsx-Pathway_database-Unnamed_1619
Caption: we queried the induced DE genes in the MSigDB database32. Nine of the top 1**5**  Supplementary table 5
Genes (5): TRPV5 SLC12A2 ROR1 VRK2 WNT8B

Column: 41598_2018_25357_MOESM4_ESM.xlsx-Pathway_database-Unnamed_1620
Caption: we queried the induced DE genes in the MSigDB database32. Nine of the top 1**5**  Supplementary table 5
Genes (5): TRPV6 WARS1 SLC12A3 RPAIN XCL1

Column: 41598_2018_25357_MOESM4_ESM.xlsx-Pathway_database-Unnamed_1621
Caption: we queried the induced DE genes in the MSigDB database32. Nine of the top 1**5**  Supplementary table 5
Genes (5): SLC12A4 XCL2 RPGR NSD3 TSHR

Column: 41598_2018_25357_MOESM4_ESM.xlsx-Pathway_database-Unnamed_1622
Caption: we queried the induced DE genes in the MSigDB database32. Nine of the top 1**5**  Supplementary table 5
Genes (5): TSPAN1 XCR1 SLC12A6 WNK1 RPGRIP1L

Column: 41598_2018_25357_MOESM4_ESM.xlsx-Pathway_database-Unnamed_1623
Caption: we queried the induced DE genes in the MSigDB database32. Nine of the top 1**5**  Supplementary table 5
Genes (5): WNK2 XPR1 TSPAN12 SLC12A7 RPH3AL

Column: 41598_2018_25357_MOESM4_ESM.xlsx-Pathway_database-Unnamed_1624
Caption: we queried the induced DE genes in the MSigDB database32. Nine of the top 1**5**  Supplementary table 5
Genes (5): SLC12A9 RPL10 WNK3 YWHAE TSPAN13

Column: 41598_2018_25357_MOESM4_ESM.xlsx-Pathway_database-Unnamed_1625
Caption: we queried the induced DE genes in the MSigDB database32. Nine of the top 1**5**  Supplementary table 5
Genes (5): YWHAH TSPAN15 SLC13A2 RPL13A WNK4

Column: 41598_2018_25357_MOESM4_ESM.xlsx-Pathway_database-Unnamed_1626
Caption: we queried the induced DE genes in the MSigDB database32. Nine of the top 1**5**  Supplementary table 5
Genes (5): YWHAZ SLC13A4 TSPAN16 RPL15 WRNIP1

Column: 41598_2018_25357_MOESM4_ESM.xlsx-Pathway_database-Unnamed_1627
Caption: we queried the induced DE genes in the MSigDB database32. Nine of the top 1**5**  Supplementary table 5
Genes (5): SLC14A1 WWP1 TSPAN2 MAP3K20 RPL27

Column: 41598_2018_25357_MOESM4_ESM.xlsx-Pathway_database-Unnamed_1628
Caption: we queried the induced DE genes in the MSigDB database32. Nine of the top 1**5**  Supplementary table 5
Genes (5): TSPAN3 RPL3L WWP2 SLC14A2 ZBTB33

Column: 41598_2018_25357_MOESM4_ESM.xlsx-Pathway_database-Unnamed_1629
Caption: we queried the induced DE genes in the MSigDB database32. Nine of the top 1**5**  Supplementary table 5
Genes (5): TSPAN31 ZDHHC13 SLC15A1 XAB2 RPL7A

Column: 41598_2018_25357_MOESM4_ESM.xlsx-Pathway_database-Unnamed_1630
Caption: we queried the induced DE genes in the MSigDB database32. Nine of the top 1**5**  Supplementary table 5
Genes (5): RPL9 SLC15A2 XPC ZDHHC17 TSPAN4

Column: 41598_2018_25357_MOESM4_ESM.xlsx-Pathway_database-Unnamed_1631
Caption: we queried the induced DE genes in the MSigDB database32. Nine of the top 1**5**  Supplementary table 5
Genes (5): XRCC2 SLC16A1 TSPAN7 RPN1 ZFYVE9

Column: 41598_2018_25357_MOESM4_ESM.xlsx-Pathway_database-Unnamed_1632
Caption: we queried the induced DE genes in the MSigDB database32. Nine of the top 1**5**  Supplementary table 5
Genes (5): SLC16A10 RPN2 ZIC1 TSPAN9 XRCC3

Column: 41598_2018_25357_MOESM4_ESM.xlsx-Pathway_database-Unnamed_1633
Caption: we queried the induced DE genes in the MSigDB database32. Nine of the top 1**5**  Supplementary table 5
Genes (5): RPRM XRCC4 ZPR1 SLC16A2 TTYH1

Column: 41598_2018_25357_MOESM4_ESM.xlsx-Pathway_database-Unnamed_1634
Caption: we queried the induced DE genes in the MSigDB database32. Nine of the top 1**5**  Supplementary table 5
Genes (5): RPS11 SLC16A3 TUSC3 ZNF675 XRCC5

Column: 41598_2018_25357_MOESM4_ESM.xlsx-Pathway_database-Unnamed_1635
Caption: we queried the induced DE genes in the MSigDB database32. Nine of the top 1**5**  Supplementary table 5
Genes (5): RPS3A ZYX TYRO3 SLC16A4 XRCC6

Column: 41598_2018_25357_MOESM4_ESM.xlsx-ILC_ILC_before_CPE_correction-DEgenes
Caption: we queried the induced DE genes in the MSigDB database32. Nine of the top 1**5**  Supplementary table 5
Genes (310): RPL12 COL14A1 GNAI1 BTG2 NR3C2 PDE3B CDC14B CAV2 EGFR CLEC3B VWF PLA2G2A TF CD36 ACAP1 IRAG2 CD40LG ABCA4 GALT CTSG MYOM1 F2R ADCY4 GNRH1 CIDEA CDH5 HSD17B11 CCR2 CAPN11 EPAS1 TNFRSF13B PLPP1 GPX3 PCSK5 PGM5 CROT EGR1 APOBEC3G ETS2 CRY2 KRT5 GNG11 NMU AOX1 CYP4F8 APOL3 IL10RA GYPC JAML ID3 AOAH CXCR4 GDF9 PKP1 DGAT2 ARAP3 SRSF3 DNM3 FBLN5 ADIPOQ PHGDH SELP TXNIP RYR1 CLIC5 ALDH1A2 CD247 ADH1B SAA1 GLI2 FANCE PLCG2 GJA4 CHST7 SLC7A10 ANGPTL4 BLK ID1 ALDH2 PPP1R1A ACACB CLDN11 CCN2 RPL13A ITPKB CARD8 INPP5D HNRNPA0 CASQ2 FOLR1 IL6R ROPN1B ALDH1L1 LPL LTC4S DMRT2 ROBO3 CCL19 CELF2 TGFB3 CTSH OGT SORBS1 CX3CL1 EGR2 F10 ACSM5 EDNRB CCL5 MAP4K1 CASP4 HLF CD37 ELN AOC3 PTH2R JUNB FXYD1 SCN4A HLA-DOA C1S PDK4 ARID5B COX4I2 RCBTB2 ACVRL1 CH25H KCNAB1 ITGA9 NMT2 CSGALNACT1 MET IL16 GBP2 IL7R CITED2 PER2 PELI1 CPEB1 A2M EPHB1 PIP5K1B TMPRSS3 TLE1 CMKLR1 FEZ2 GPAM SLC15A2 TESC DLL1 SLC29A4 CYGB BNIPL MEF2C ADH1A CA3 FZD7 CXCR3 ADCY5 F2RL2 SLA2 MYH11 PEMT FYN TOMM7 KIF13B STX19 CPA3 ABCB1 CYP27A1 HSD11B1 CD34 RNF125 ALDH1A1 GDF10 FCRL2 SCN3B KRT14 ADHFE1 MICA HSPB7 DUSP6 CDKN1C CFLAR CEBPA CD3E CYB5R2 PTPRB PCK1 RGS2 BIN1 BOC FCER1A RAPGEF3 GSTM4 COL17A1 HTR2B PTGER4 EBI3 FOXC1 MS4A2 PPP1R15A NR5A2 PPARG PENK ABCA6 KCNIP1 GNG2 ZBTB16 RPS27A NDUFV1 NFIB CST7 POLR1E SNCAIP KLF4 PRKCB ENPP2 CD79A EEF1B2 MOCS1 TEK JUN HSPB2 CD1D MMP23B ITK ADRB2 MAP3K1 CD3G ZFP36L1 CLEC10A CDKN2C AQP1 CNTRL SYN2 IGF1 PTGDS SOCS2 RXRA PDE1A CAV1 C3 SLCO2A1 CNTN2 COL9A2 EIF3G SFRP4 LPAR6 GZMA CRYAB TNFSF12 CD27 MFNG AKAP7 CD8A PRODH HBA2 GABRP DPYSL2 C7 CR2 FOS AMPD1 PRELP AQP7 DUSP1 DNASE1L3 CDC42EP5 LEFTY2 RPS27 LAT CD19 BBOX1 GSN GPC3 LAMA2 SHROOM1 TMOD1 ZFP36 ANXA1 PDE4B KLB VEGFC RPS6 LIN9 ANG LEPR C6 KCNA5 CD2 FMOD BMP6 FOSB HYAL1 ESRRG ARL4A ACY3 TWIST2 HBB INHBB SRSF7 ABCA8 GYG2 PECAM1 CDO1 ASPA RASGRP2 FAM3D CYTH3

Column: 41598_2018_25357_MOESM4_ESM.xlsx-ILC_IDC_before_CPE_correction-DEgenes
Caption: we queried the induced DE genes in the MSigDB database32. Nine of the top 1**5**  Supplementary table 5
Genes (284): NOL3 RBBP8 KCNJ6 ZFHX3 KISS1R ALG3 GNS PSMD11 SHROOM2 LRP8 MTA2 BCAT1 RAMP1 PTK6 CASK TIMP3 FN1 SNAP25 ADRM1 CLIP1 DHCR7 ATP6AP1 CDH1 SRCAP PARN PIK3R2 LCMT1 KCNS3 CDH2 COASY UBE3C APLN AP1B1 ABAT SMARCA4 PRAF2 TRAF7 REPS2 SLC6A8 TGFBI YARS1 PTPN1 CST1 GSPT1 SLC35B2 MPV17 ST6GALNAC4 ATP2A2 SMPD3 GPHN SLC25A19 GEMIN6 PDHB SOD1 FBXO2 ADGRB2 PLEC SPINT2 HNRNPAB SLC20A1 SDC1 DNAJC3 KCND2 RAB30 TMPRSS6 PRDX2 ABCA3 PPEF1 CDK5R1 MIPEP SNTB1 SLC39A6 NUTF2 GJA1 CHST1 TIMELESS GLIS3 NME1 PARD6A GALE HSPH1 P4HA1 SLC16A6 NOCT GNB1 SMARCD1 PRKAG1 CYB561 IGF2R CIAPIN1 KCNK6 P4HB BCKDK SRPK1 CPT2 HMBS CD55 FADS2 SEH1L PPM1G ATP6V0B RTN4RL1 FGD1 UBE2I PPP2CA CAMK2B FZD3 PDPK1 KCNF1 VAC14 SQSTM1 CEP41 ITPR3 COL4A1 XPO6 PGR UBE2F BTRC ITGA11 ACTA1 NHERF1 ADIPOR2 PARD6B MMP9 USP13 PLAU SYP GOT2 UGDH ALDOA EIF2AK1 UNG PLA2G4C AASDHPPT SELENOI H2AJ ELL3 AIFM1 EIF4G1 ALDH1B1 SLC7A2 SEC11C TOMM34 MMP1 PREX1 GNAS DDR1 GAD1 DYNLL2 TUBA1A ECM1 CGN USP5 LGALS3BP ELOVL6 ACOT7 G6PD PCCB PRKCD CHN1 CYP27B1 MFAP5 DIO1 TPD52 ISG15 GSS ARFGEF2 ACLY XPO5 HSPA1A H3C10 CAPN1 GINS2 HEPH HPRT1 HSP90B1 THY1 LDLR CYC1 ELOC LDHA PIP4K2C CACNA1H C1QBP GTF3C1 PAICS BCAP31 VPS37A TUBG1 ANGPT2 UNC5B HDAC6 YWHAZ LONP2 SHISA5 ACP2 FADS1 TSFM COX6A1 COL10A1 DNAJB11 PRPF8 ENO1 RUVBL1 ARF3 EPYC DNAJA3 NPC1 CSPG4 CORIN HAGH NCBP2 SRC EXOSC6 COL11A1 GLRB GTPBP4 MYT1 H2AC8 G6PC3 GALNT1 PGD SLC16A3 PHKA1 MBOAT7 SLC7A5 EARS2 ARSB ATP6V0C DDX10 NDUFAB1 PIGU GLDC AARS1 FGF10 ADAT1 ECE2 APRT MAPK8IP2 ESR1 VEGFA NDE1 TRPS1 TDO2 BSN MSMO1 DNASE2 ATP6V1H GRIA2 HSD17B6 MRPS28 RCC1 DRC4 APEH SERINC2 EDC4 SREBF1 STAU2 PTPRD CHRNA1 H1-2 NFE2L1 CNDP2 ACAT1 MED13L SLC27A2 EIF3C FASN AKR7A3 GRM8 CETN2 CD1A POLR3K DCTN5 RRN3 RAC1 ORC6 INTS2 WWP1 SLC37A4 APLP1 CA9 FKBP4 FAR2

Column: 41598_2018_25357_MOESM4_ESM.xlsx-tumor_purity_corrected_ILC_IDC-DEgenes
Caption: we queried the induced DE genes in the MSigDB database32. Nine of the top 1**5**  Supplementary table 5
Genes (275): ARSB ELOC GSS RAC1 MTA2 ADAT1 PARD6A SMPD3 CETN2 TMPRSS6 PRKAG1 USP13 GALE HSP90B1 GTF3C1 MED13L PGD NUTF2 SLC20A1 COQ7 DNAJB11 RAB30 GEMIN6 PSMD11 EXOSC6 POLR3K PRPF8 LGALS3BP BCAT1 HSD17B6 ABAT P4HB MBOAT7 PREX1 TRPS1 TSFM ALDH1B1 VPS37A RAMP1 SLC16A6 COX6A1 CORIN PHKA1 AP1B1 COL10A1 APRT TIMP3 USP5 PTPN1 ACTA1 DDX10 ACOT7 ACLY INTS2 AKR7A3 RCC1 ST6GALNAC4 KCNJ6 PARD6B GNAS WWP1 PDHB H3C10 CNDP2 SLC16A3 ARF3 DHCR7 TIMELESS CGN TPD52 PLA2G15 LONP2 GPHN SYP AARS1 ATP6AP1 PTPRD LDHA XPO6 MAPK8IP2 DIO1 CPT2 GJA1 EARS2 KCNK6 CSPG4 ARHGAP17 SLC7A5 GNS HSPH1 BST2 GLDC BTRC ITGA11 PDPN CYB561 SMARCD1 NCBP2 ACP2 BCAP31 SLC7A2 CA9 EPYC KCNF1 THY1 FZD3 CYC1 ITPR3 PARN LCMT1 KCND2 ATP6V0C UBE2F MMP9 SHISA5 AASDHPPT ALDOA SRCAP SDC1 H2AC8 NFE2L1 GNB1 EIF3C PDPK1 ANGPT2 GALNT1 APLP1 PRDX2 FADS1 ADIPOR2 CDK5R1 CAMK2B SLC6A8 PIP4K2C NOCT DNASE2 TGFBI ITGA5 PPP2CA PLA2G4C BCKDK UNG UBE2I UNC5B GRM8 CACNA1H MYT1 EDC4 P4HA1 SREBF1 STAU2 RRN3 CDH2 MFAP5 MPV17 SLC27A2 GOT2 RTN4RL1 DCTN5 SRC ELL3 GINS2 PLAU H2AJ ESR1 SELENOI CHRNA1 SNAP25 PPEF1 GAD1 MIPEP EIF4G1 ECE2 IGF2R HPRT1 SRPK1 SHROOM2 CDH1 CHN1 LRP8 NPC1 HEPH FAR2 NHERF1 TOMM34 MSMO1 SEH1L ISG15 CHST1 YWHAZ XPO5 PIGU RPS6KA1 FKBP4 FGD1 ZFHX3 SOD1 DNAJA3 CYP27B1 PLEC DNAJC3 PPM1G RUVBL1 GLIS3 ABCA3 DYNLL2 ATP6V0B MMP1 NOL3 CST1 TDO2 ARFGEF2 ADGRB2 ORC6 SEC11C SLC2A6 TRAF7 PAICS NME1 GSPT1 CAPN1 UGDH PSME3 NDUFAB1 TUBG1 PCCB FASN APLN PGR FADS2 PRKCD CD55 TUBA1A AIFM1 CLIP1 SQSTM1 HNRNPAB PIK3R2 AQP9 REPS2 MRPS28 C1QBP COL4A1 SLC39A6 H1-2 CIAPIN1 SLC37A4 LDLR SERINC2 ATP6V1H ATP2A2 COL11A1 UBE3C CEP41 ACAT1 SMARCA4 SNTB1 FGF10 GLRB PTK6 ALG3 BMP1 ELOVL6 CASK ENO1 HMBS EIF2AK1 GTPBP4 VAC14 NDE1 G6PD FN1 RBBP8 YARS1 APEH

Column: 41598_2018_25357_MOESM7_ESM.xlsx-Supplementary_table_10-Protein_name
Caption: ratios in individual tumors. List of the 156 proteins is available in Supplementary Table **10**  Supplementary table 10
Genes (106): ADAR NF2 BRD4 CHEK1 COPS5 SMAD3 BCL2A1 ARID1A SMAD4 DVL3 ARAF AR BCL2L11 RAB25 SCD ASNS ATM IGFBP2 BCL2 IFI27 MTOR FASN FOXO3 PDCD4 IRF1 EIF4G1 DIRAS3 GAB2 ERCC5 RBM15 MAPK1 RB1 BAX MRE11 TP53 XRCC1 ETS1 RAD50 COG3 IRS1 PTEN MAP2K1 SRC EEF2K ERCC1 AKT1 GAPDH MAPK9 ERBB2 KAT2A AXL ACVRL1 SNAI1 JAK2 SETD2 PCNA DIABLO PREX1 NOTCH1 CDKN2A EIF4E EEF2 KDR CD274 RAD51 YBX1 ITGA2 PRDX1 SRSF1 ENY2 TFRC YAP1 EGFR BID RICTOR SERPINE1 PECAM1 INPP4B MYH11 BRCA2 STK11 MSH6 LCK GATA3 BRAF TIGAR DPP4 NRAS PEA15 SLC1A5 GATA6 SYK ERBB3 G6PD PDK1 CHEK2 MSH2 FOXM1 XRCC5 HSPA1A DUSP4 RAF1 BAK1 CDK1 PARK7 SMAD1
